Paper: PMC9880519 (part 2 of 9)
Gene lists read by software from the paper's tables and supplementary files (Rummagene). Names were converted to human gene symbols, whatever the organism studied; row order is not kept.

Column: PUL2-13-e12191-s003.xlsx-Sheet1-Unnamed_85
Caption: their association with complicated COVID‐19 infection. The endophenotype‐associated genes can be found in File **S3**  Supporting information  Click here for additional data file
Genes (13): CCR2 CHRNB1 CRYGD CSF2 CTSK CXCL5 F3 NOS1 PAK6 PLAU RFC1 TIAL1 VDR

Column: PUL2-13-e12191-s003.xlsx-Sheet1-Unnamed_86
Caption: their association with complicated COVID‐19 infection. The endophenotype‐associated genes can be found in File **S3**  Supporting information  Click here for additional data file
Genes (13): CAT COX8A HLA-DRB1 HYI IL10RA MAPK3 MYLK RNF41 SCGB1A1 SFTPA2 SPP1 TF TRAF6

Column: PUL2-13-e12191-s003.xlsx-Sheet1-Unnamed_87
Caption: their association with complicated COVID‐19 infection. The endophenotype‐associated genes can be found in File **S3**  Supporting information  Click here for additional data file
Genes (13): ALOX5 APOA1 ELAVL1 LIPG NCF2 OSTF1 PLAT PROZ SCNN1A SELENOK SLC25A19 TLR4 ZNRF3

Column: PUL2-13-e12191-s003.xlsx-Sheet1-Unnamed_88
Caption: their association with complicated COVID‐19 infection. The endophenotype‐associated genes can be found in File **S3**  Supporting information  Click here for additional data file
Genes (13): ADIPOQ C2 C3 CAMKK2 CD36 CX3CR1 ELANE IFNG IL1A MAPK1 MERTK MTSS1 RIPK3

Column: PUL2-13-e12191-s003.xlsx-Sheet1-Unnamed_89
Caption: their association with complicated COVID‐19 infection. The endophenotype‐associated genes can be found in File **S3**  Supporting information  Click here for additional data file
Genes (13): AGT ATP7A C5 CYP2C19 EDEM2 F2RL1 ICAM1 IL18 MAP2K1 PTPN1 TBXAS1 TGFB2 TXNIP

Column: PUL2-13-e12191-s003.xlsx-Sheet1-Unnamed_90
Caption: their association with complicated COVID‐19 infection. The endophenotype‐associated genes can be found in File **S3**  Supporting information  Click here for additional data file
Genes (13): ACHE ADPRS AGTR1 ALDH2 FGG HLA-DQB1 MPO NAT2 NOTCH3 PSMA5 RFX2 SRI TIMP1

Column: PUL2-13-e12191-s003.xlsx-Sheet1-Unnamed_91
Caption: their association with complicated COVID‐19 infection. The endophenotype‐associated genes can be found in File **S3**  Supporting information  Click here for additional data file
Genes (13): ADA AGER COL5A1 CX3CL1 IL18 LIPG OTUD7A PSMB4 RHOB SERPINA1 TIMP2 TLR1 U2AF2

Column: PUL2-13-e12191-s003.xlsx-Sheet1-Unnamed_92
Caption: their association with complicated COVID‐19 infection. The endophenotype‐associated genes can be found in File **S3**  Supporting information  Click here for additional data file
Genes (13): ABCB1 CCL11 CCL2 CDKN2B COL9A1 EGFR FGF11 FGF16 P2RY1 PPP2CB STXBP2 TGFB3 VWF

Column: PUL2-13-e12191-s003.xlsx-Sheet1-Unnamed_93
Caption: their association with complicated COVID‐19 infection. The endophenotype‐associated genes can be found in File **S3**  Supporting information  Click here for additional data file
Genes (13): ALOX5 APOA5 CETP CR1 HP HSPA1A IL4R RENBP SCNN1G STAT6 TIMM22 TLR6 TNFAIP3

Column: PUL2-13-e12191-s003.xlsx-Sheet1-Unnamed_94
Caption: their association with complicated COVID‐19 infection. The endophenotype‐associated genes can be found in File **S3**  Supporting information  Click here for additional data file
Genes (13): CCR5 CNR1 COMT DHCR7 F13B FGA FZR1 ITGA10 MMP2 NR3C1 PIK3CD PTX3 STAT1

Column: PUL2-13-e12191-s003.xlsx-Sheet1-Unnamed_95
Caption: their association with complicated COVID‐19 infection. The endophenotype‐associated genes can be found in File **S3**  Supporting information  Click here for additional data file
Genes (13): CISD3 CTLA4 HFE IL1A LPL LRP1 MASP1 MMP9 MTF1 NDRG4 PHACTR1 PIK3CG RTEL1

Column: PUL2-13-e12191-s003.xlsx-Sheet1-Unnamed_96
Caption: their association with complicated COVID‐19 infection. The endophenotype‐associated genes can be found in File **S3**  Supporting information  Click here for additional data file
Genes (12): BRCA2 F3 GDF6 HRG IFNG MMP2 NOS2 NOS3 PLA2G2A PLCG2 PXN RIPK2

Column: PUL2-13-e12191-s003.xlsx-Sheet1-Unnamed_97
Caption: their association with complicated COVID‐19 infection. The endophenotype‐associated genes can be found in File **S3**  Supporting information  Click here for additional data file
Genes (13): CCRL2 CNOT6 GCKR HABP2 HFE LTC4S MTTP PIK3CG PLAUR RGS3 SLC8A1 SOD2 VCAM1

Column: PUL2-13-e12191-s003.xlsx-Sheet1-Unnamed_98
Caption: their association with complicated COVID‐19 infection. The endophenotype‐associated genes can be found in File **S3**  Supporting information  Click here for additional data file
Genes (13): ATIC DOK3 EDN1 EGFR GNB3 HMOX1 KRT8 LCAT MAGI1 PIK3CB PLXNB3 RAPGEF2 VDR

Column: PUL2-13-e12191-s003.xlsx-Sheet1-Unnamed_99
Caption: their association with complicated COVID‐19 infection. The endophenotype‐associated genes can be found in File **S3**  Supporting information  Click here for additional data file
Genes (13): ABL1 ALOX5AP CAT CD14 CDKN1A CX3CR1 GAL GPD1L HIVEP1 IL7R MMP2 REN VEGFA

Column: PUL2-13-e12191-s003.xlsx-Sheet1-Unnamed_100
Caption: their association with complicated COVID‐19 infection. The endophenotype‐associated genes can be found in File **S3**  Supporting information  Click here for additional data file
Genes (13): ADRB3 CARMIL1 CBS CETP CYFIP1 CYP3A5 DCXR EDN3 IL18 NPY P4HB TGFB1 TNFSF13

Column: PUL2-13-e12191-s003.xlsx-Sheet1-Unnamed_101
Caption: their association with complicated COVID‐19 infection. The endophenotype‐associated genes can be found in File **S3**  Supporting information  Click here for additional data file
Genes (13): CCL2 CYP2C19 F7 GPX1 HLA-A IFNL3 LRP1 PIGA PPARA PPARG RBBP9 TARDBP TMEM201

Column: PUL2-13-e12191-s003.xlsx-Sheet1-Unnamed_102
Caption: their association with complicated COVID‐19 infection. The endophenotype‐associated genes can be found in File **S3**  Supporting information  Click here for additional data file
Genes (13): CALU CCL11 CCR2 CHRNB2 COX7A2L CST3 HMOX1 IL36G IRF5 ITPR2 PRKCD RETN SLC6A4

Column: PUL2-13-e12191-s003.xlsx-Sheet1-Unnamed_103
Caption: their association with complicated COVID‐19 infection. The endophenotype‐associated genes can be found in File **S3**  Supporting information  Click here for additional data file
Genes (13): ADIPOQ C5 COX8A CXCL12 CYP7B1 DHCR24 ERAP1 LPA MUC2 PTGS2 SLC27A4 TCF7 VCAM1

Column: PUL2-13-e12191-s003.xlsx-Sheet1-Unnamed_104
Caption: their association with complicated COVID‐19 infection. The endophenotype‐associated genes can be found in File **S3**  Supporting information  Click here for additional data file
Genes (13): ABCG5 BMP7 C3 CFH CNN2 EPHX1 GGNBP2 IL1R1 LTA NSMCE3 PLP1 THBS1 TLR3

Column: PUL2-13-e12191-s003.xlsx-Sheet1-Unnamed_105
Caption: their association with complicated COVID‐19 infection. The endophenotype‐associated genes can be found in File **S3**  Supporting information  Click here for additional data file
Genes (13): ABCG8 APEX1 CSF2 ERCC2 F13A1 HSPA5 KLRC4 MMP3 MOK PAWR SERPINA3 THBS4 VAT1L

Column: PUL2-13-e12191-s003.xlsx-Sheet1-Unnamed_106
Caption: their association with complicated COVID‐19 infection. The endophenotype‐associated genes can be found in File **S3**  Supporting information  Click here for additional data file
Genes (13): ADIPOQ ANLN CCL5 CPB2 CTLA4 CYP4V2 ESR1 HLA-DPB1 IL1A MTHFD1 NOX4 SERPINA1 STAT4

Column: PUL2-13-e12191-s003.xlsx-Sheet1-Unnamed_107
Caption: their association with complicated COVID‐19 infection. The endophenotype‐associated genes can be found in File **S3**  Supporting information  Click here for additional data file
Genes (13): AGT CCPG1 FUNDC2 GC HFE HP IL6R NFKB1 POMC SERPINC1 TLR2 TNFAIP3 TPM1

Column: PUL2-13-e12191-s003.xlsx-Sheet1-Unnamed_108
Caption: their association with complicated COVID‐19 infection. The endophenotype‐associated genes can be found in File **S3**  Supporting information  Click here for additional data file
Genes (13): ADRA2A CD36 EXOSC6 IL12A LEP NYNRIN PDS5B PTGIR RELA SLC40A1 SMG6 TLR4 VKORC1

Column: PUL2-13-e12191-s003.xlsx-Sheet1-Unnamed_109
Caption: their association with complicated COVID‐19 infection. The endophenotype‐associated genes can be found in File **S3**  Supporting information  Click here for additional data file
Genes (13): APOC1 AQP5 BDKRB2 C4A CYP2B6 ERCC2 GC GCLM IL5 PTPRN2 SLC39A10 SLC6A6 TSPO

Column: PUL2-13-e12191-s003.xlsx-Sheet1-Unnamed_110
Caption: their association with complicated COVID‐19 infection. The endophenotype‐associated genes can be found in File **S3**  Supporting information  Click here for additional data file
Genes (13): CNTN6 F2 GCKR GCLC HLA-B IL2RA MATN1 MCTS1 PON2 PRKCZ PTEN RAPH1 SELPLG

Column: PUL2-13-e12191-s003.xlsx-Sheet1-Unnamed_111
Caption: their association with complicated COVID‐19 infection. The endophenotype‐associated genes can be found in File **S3**  Supporting information  Click here for additional data file
Genes (13): APOA2 CFH FOS GCLC H1-5 ID4 IFNGR2 IL12A LIPC MPO PLA2G4A SELENON VPS51

Column: PUL2-13-e12191-s003.xlsx-Sheet1-Unnamed_112
Caption: their association with complicated COVID‐19 infection. The endophenotype‐associated genes can be found in File **S3**  Supporting information  Click here for additional data file
Genes (13): ABO AHCY APOA1 CXCR4 EPAS1 FCN2 HMOX1 KLF7 MMP1 NFE2L2 PTPN2 SLC44A2 TNFRSF14

Column: PUL2-13-e12191-s003.xlsx-Sheet1-Unnamed_113
Caption: their association with complicated COVID‐19 infection. The endophenotype‐associated genes can be found in File **S3**  Supporting information  Click here for additional data file
Genes (13): ABCA3 APOA4 CDKN1A CGA COL4A2 F13A1 FER FUT2 GSDMD HSPA1B LAMP1 LY86 TRIM8

Column: PUL2-13-e12191-s003.xlsx-Sheet1-Unnamed_114
Caption: their association with complicated COVID‐19 infection. The endophenotype‐associated genes can be found in File **S3**  Supporting information  Click here for additional data file
Genes (13): AGGF1 ARHGEF5 BACH1 CHRD CYP1A1 DEFB1 HLA-DQA1 HPS5 KPNA4 LTC4S PROCR TRIL TUBB1

Column: PUL2-13-e12191-s003.xlsx-Sheet1-Unnamed_115
Caption: their association with complicated COVID‐19 infection. The endophenotype‐associated genes can be found in File **S3**  Supporting information  Click here for additional data file
Genes (13): AQP2 BCR BRWD3 CXCL13 FGF23 IFNGR1 IPCEF1 KNG1 LRRC34 PIK3CG TET2 TNFAIP3 UCP2

Column: PUL2-13-e12191-s003.xlsx-Sheet1-Unnamed_116
Caption: their association with complicated COVID‐19 infection. The endophenotype‐associated genes can be found in File **S3**  Supporting information  Click here for additional data file
Genes (13): CCL11 CD55 CST7 HABP2 IFRD1 PLA2G10 PON2 STAT3 STEAP1 TET2 TNFRSF1A TXN2 VEGFD

Column: PUL2-13-e12191-s003.xlsx-Sheet1-Unnamed_117
Caption: their association with complicated COVID‐19 infection. The endophenotype‐associated genes can be found in File **S3**  Supporting information  Click here for additional data file
Genes (13): CCL19 CCL2 CCR3 GNAQ MAF1 MEF2C MMP12 PNO1 PPARA RNF8 SFTPA1 STAT4 TIMELESS

Column: PUL2-13-e12191-s003.xlsx-Sheet1-Unnamed_118
Caption: their association with complicated COVID‐19 infection. The endophenotype‐associated genes can be found in File **S3**  Supporting information  Click here for additional data file
Genes (13): AHR BAZ1B C5 CD209 CLEC4D CTNNB1 CYP1A2 GDF2 IL33 MTR PMEPA1 SIGMAR1 TP53

Column: PUL2-13-e12191-s003.xlsx-Sheet1-Unnamed_119
Caption: their association with complicated COVID‐19 infection. The endophenotype‐associated genes can be found in File **S3**  Supporting information  Click here for additional data file
Genes (12): AMPD1 CALR CX3CR1 CYP3A4 ITPKB KL MAPKAPK2 S100A14 SCGB1A1 TCN2 THEM4 TSPAN15

Column: PUL2-13-e12191-s003.xlsx-Sheet1-Unnamed_120
Caption: their association with complicated COVID‐19 infection. The endophenotype‐associated genes can be found in File **S3**  Supporting information  Click here for additional data file
Genes (13): ABCG1 AKT1 C3 CALU COX8A CTSC DDIT4 DHCR7 HAL KL PPARGC1B STX2 TENM1

Column: PUL2-13-e12191-s003.xlsx-Sheet1-Unnamed_121
Caption: their association with complicated COVID‐19 infection. The endophenotype‐associated genes can be found in File **S3**  Supporting information  Click here for additional data file
Genes (13): ATG5 CD55 CNOT11 COPB1 F13B FUT2 HLA-B MTRR OGG1 PPARGC1A PTPRK RB1CC1 SEC24A

Column: PUL2-13-e12191-s003.xlsx-Sheet1-Unnamed_122
Caption: their association with complicated COVID‐19 infection. The endophenotype‐associated genes can be found in File **S3**  Supporting information  Click here for additional data file
Genes (13): BLZF1 CD40 CHI3L1 F2R GPX8 HLA-DPB1 IL1A IL23R LRRK2 RETN TNFRSF11B TNMD ZP3

Column: PUL2-13-e12191-s003.xlsx-Sheet1-Unnamed_123
Caption: their association with complicated COVID‐19 infection. The endophenotype‐associated genes can be found in File **S3**  Supporting information  Click here for additional data file
Genes (13): CCR1 EDN1 IL4 KDR MAPK1 MTTP NONO SLC26A9 SLC2A9 STEAP2 THBS2 USP17L2 WNK1

Column: PUL2-13-e12191-s003.xlsx-Sheet1-Unnamed_124
Caption: their association with complicated COVID‐19 infection. The endophenotype‐associated genes can be found in File **S3**  Supporting information  Click here for additional data file
Genes (13): C1orf21 C5AR1 CARD8 CNR2 IER5 LRPAP1 MMP3 NDUFS8 NFKB1 PEAR1 TXN TYMS UBAC2

Column: PUL2-13-e12191-s003.xlsx-Sheet1-Unnamed_125
Caption: their association with complicated COVID‐19 infection. The endophenotype‐associated genes can be found in File **S3**  Supporting information  Click here for additional data file
Genes (13): BRCA1 CMA1 ERAP1 FAS GNAS KLRC1 MBL2 MN1 NOD1 PLAU PTGS1 SFTPC USF1

Column: PUL2-13-e12191-s003.xlsx-Sheet1-Unnamed_126
Caption: their association with complicated COVID‐19 infection. The endophenotype‐associated genes can be found in File **S3**  Supporting information  Click here for additional data file
Genes (13): CCL13 CXCL12 F2 ICAM1 IL10 IRAK1 LEPR LRP1 MDM2 PHGDH PXDN SFTPD VEGFA

Column: PUL2-13-e12191-s003.xlsx-Sheet1-Unnamed_127
Caption: their association with complicated COVID‐19 infection. The endophenotype‐associated genes can be found in File **S3**  Supporting information  Click here for additional data file
Genes (13): ABL2 ALDH1A1 BCL6B CCL5 CHD6 CYP1B1 GORASP1 INSIG2 IRS1 LOX MBL2 MPL MSI1

Column: PUL2-13-e12191-s003.xlsx-Sheet1-Unnamed_128
Caption: their association with complicated COVID‐19 infection. The endophenotype‐associated genes can be found in File **S3**  Supporting information  Click here for additional data file
Genes (12): ATG16L1 CCL11 CHI3L1 ITGB3 MEFV MIA MPL NCF4 ORMDL3 PON3 PPP1R3B SFTPA1

Column: PUL2-13-e12191-s003.xlsx-Sheet1-Unnamed_129
Caption: their association with complicated COVID‐19 infection. The endophenotype‐associated genes can be found in File **S3**  Supporting information  Click here for additional data file
Genes (13): ABCB1 ADRA2A ETS1 IGF1 IKZF3 NFIL3 NOD2 OAS1 SLC12A2 SLC2A9 SMAD4 TBXA2R THEMIS2

Column: PUL2-13-e12191-s003.xlsx-Sheet1-Unnamed_130
Caption: their association with complicated COVID‐19 infection. The endophenotype‐associated genes can be found in File **S3**  Supporting information  Click here for additional data file
Genes (13): AKR1C1 CNN2 F2RL2 FBXO4 HNF1A KCNJ5 LTC4S OGG1 PAX2 SCARB1 SLC44A2 SYT1 TIMP3

Column: PUL2-13-e12191-s003.xlsx-Sheet1-Unnamed_131
Caption: their association with complicated COVID‐19 infection. The endophenotype‐associated genes can be found in File **S3**  Supporting information  Click here for additional data file
Genes (13): ALG8 CDKN3 CEACAM8 CYP2C9 EDN1 GCKR IL12A IL12B PDLIM1 PLA2G7 SELL TIRAP TLR3

Column: PUL2-13-e12191-s003.xlsx-Sheet1-Unnamed_132
Caption: their association with complicated COVID‐19 infection. The endophenotype‐associated genes can be found in File **S3**  Supporting information  Click here for additional data file
Genes (13): C4BPA CYP2E1 EIF5A EPHX1 FCGR2A FCGR2B IFI16 KRT18 MMP9 NPPB SERPING1 SNX33 TIRAP

Column: PUL2-13-e12191-s003.xlsx-Sheet1-Unnamed_133
Caption: their association with complicated COVID‐19 infection. The endophenotype‐associated genes can be found in File **S3**  Supporting information  Click here for additional data file
Genes (13): CXCR1 EDN1 FLT3 G6PD HBB HIF1A IL1R1 MET SLC6A4 STX10 TGFB1 TM7SF2 TNNI3

Column: PUL2-13-e12191-s003.xlsx-Sheet1-Unnamed_134
Caption: their association with complicated COVID‐19 infection. The endophenotype‐associated genes can be found in File **S3**  Supporting information  Click here for additional data file
Genes (13): ALB AQP2 CD180 FSCN1 ITGAV MMP1 NAT8 PCSK9 PPARGC1A SESN3 TLR5 TPI1 VTN

Column: PUL2-13-e12191-s003.xlsx-Sheet1-Unnamed_135
Caption: their association with complicated COVID‐19 infection. The endophenotype‐associated genes can be found in File **S3**  Supporting information  Click here for additional data file
Genes (13): ALDH3B1 APOA2 CCR8 CD40LG DBN1 ENG FTO PLG SERPINF2 SESN2 SLC17A5 STMN1 TLR9

Column: PUL2-13-e12191-s003.xlsx-Sheet1-Unnamed_136
Caption: their association with complicated COVID‐19 infection. The endophenotype‐associated genes can be found in File **S3**  Supporting information  Click here for additional data file
Genes (13): ACADS AGER ERCC6 ETS2 HGF IL4 LTV1 PARP9 SERPINA1 TBX1 TICAM1 TOLLIP TSPAN18

Column: PUL2-13-e12191-s003.xlsx-Sheet1-Unnamed_137
Caption: their association with complicated COVID‐19 infection. The endophenotype‐associated genes can be found in File **S3**  Supporting information  Click here for additional data file
Genes (12): CX3CR1 CYP1A1 F13B FGF7 FGG IL10 PALD1 PDCL3 PECAM1 PPARA PRKN S100A11

Column: PUL2-13-e12191-s003.xlsx-Sheet1-Unnamed_138
Caption: their association with complicated COVID‐19 infection. The endophenotype‐associated genes can be found in File **S3**  Supporting information  Click here for additional data file
Genes (12): ADRB2 APOBEC3A AZIN1 CCL14 CDK2 DCK GABPA GC GNB3 KIT SLC16A10 YME1L1

Column: PUL2-13-e12191-s003.xlsx-Sheet1-Unnamed_139
Caption: their association with complicated COVID‐19 infection. The endophenotype‐associated genes can be found in File **S3**  Supporting information  Click here for additional data file
Genes (12): CCDC22 FANCB GSTP1 HLA-G KHNYN KLKB1 NKTR NTRK2 PARK7 POLDIP2 PSMB8 SLC25A24

Column: PUL2-13-e12191-s003.xlsx-Sheet1-Unnamed_140
Caption: their association with complicated COVID‐19 infection. The endophenotype‐associated genes can be found in File **S3**  Supporting information  Click here for additional data file
Genes (12): APOB BAK1 CDK1 CREBBP HAVCR1 HLA-B HLA-C HMGB1 IGF1 MASP1 PREP SCNN1B

Column: PUL2-13-e12191-s003.xlsx-Sheet1-Unnamed_141
Caption: their association with complicated COVID‐19 infection. The endophenotype‐associated genes can be found in File **S3**  Supporting information  Click here for additional data file
Genes (12): CYP1A1 ECM1 HMGCR HP ICAM1 IFNGR1 MAP3K5 MASP1 NOX1 PXDNL SLC22A1 SLC9A3

Column: PUL2-13-e12191-s003.xlsx-Sheet1-Unnamed_142
Caption: their association with complicated COVID‐19 infection. The endophenotype‐associated genes can be found in File **S3**  Supporting information  Click here for additional data file
Genes (12): ANGPT1 BAD BHMT CINP CXCL11 EGR1 IL12B IL4R KRAS NME2 SLCO1B1 TRIB2

Column: PUL2-13-e12191-s003.xlsx-Sheet1-Unnamed_143
Caption: their association with complicated COVID‐19 infection. The endophenotype‐associated genes can be found in File **S3**  Supporting information  Click here for additional data file
Genes (12): AKT1 COMT GCKR GPI IL1R1 LDLR MAGEA8 NOD2 NQO1 PGR PRDM4 SIX4

Column: PUL2-13-e12191-s003.xlsx-Sheet1-Unnamed_144
Caption: their association with complicated COVID‐19 infection. The endophenotype‐associated genes can be found in File **S3**  Supporting information  Click here for additional data file
Genes (12): AHSG BRAF CALCRL CCR3 CDKN3 FCER2 HMOX1 IL5RA LRP1 MBL2 PLA2G2A SLC17A5

Column: PUL2-13-e12191-s003.xlsx-Sheet1-Unnamed_145
Caption: their association with complicated COVID‐19 infection. The endophenotype‐associated genes can be found in File **S3**  Supporting information  Click here for additional data file
Genes (12): APOA4 CADM1 CFDP1 EPHX2 ITGA2 MGST1 MMP2 NDRG1 PLEK SLC16A3 TCF7L2 TRIB3

Column: PUL2-13-e12191-s003.xlsx-Sheet1-Unnamed_146
Caption: their association with complicated COVID‐19 infection. The endophenotype‐associated genes can be found in File **S3**  Supporting information  Click here for additional data file
Genes (12): ALOX15 BHMT2 BLZF1 CEBPG CHRM3 DAPK1 DCHS1 KIF6 NPM1 SRSF5 TGFBR2 TMLHE

Column: PUL2-13-e12191-s003.xlsx-Sheet1-Unnamed_147
Caption: their association with complicated COVID‐19 infection. The endophenotype‐associated genes can be found in File **S3**  Supporting information  Click here for additional data file
Genes (12): ATP2A2 CIITA CREBZF CYBA MBD2 NLRP3 PRODH SELPLG SERPINA10 SFTPD TNFRSF1B WDHD1

Column: PUL2-13-e12191-s003.xlsx-Sheet1-Unnamed_148
Caption: their association with complicated COVID‐19 infection. The endophenotype‐associated genes can be found in File **S3**  Supporting information  Click here for additional data file
Genes (12): AGT CIRBP CTNNAL1 CYP2C19 HLA-DOA NCF2 PTGS1 PTPN22 SLC19A1 SPRY2 TIA1 TLR5

Column: PUL2-13-e12191-s003.xlsx-Sheet1-Unnamed_149
Caption: their association with complicated COVID‐19 infection. The endophenotype‐associated genes can be found in File **S3**  Supporting information  Click here for additional data file
Genes (12): ANO6 APOL1 CCDC86 COL4A5 DNPH1 GAS6 GEMIN2 MS4A2 RGN UCP2 UGT8 USF1

Column: PUL2-13-e12191-s003.xlsx-Sheet1-Unnamed_150
Caption: their association with complicated COVID‐19 infection. The endophenotype‐associated genes can be found in File **S3**  Supporting information  Click here for additional data file
Genes (12): ALOX5AP CRYGD FAAH FYN IRX3 JUNB MBOAT7 PARP1 SCUBE1 TGFB1 UBE2A VCAM1

Column: PUL2-13-e12191-s003.xlsx-Sheet1-Unnamed_151
Caption: their association with complicated COVID‐19 infection. The endophenotype‐associated genes can be found in File **S3**  Supporting information  Click here for additional data file
Genes (12): B3GALNT1 CALR CASP12 CD27 CENPF CTSG GCKR GPX4 NFE2L2 PPARD SLC7A6 XRCC1

Column: PUL2-13-e12191-s003.xlsx-Sheet1-Unnamed_152
Caption: their association with complicated COVID‐19 infection. The endophenotype‐associated genes can be found in File **S3**  Supporting information  Click here for additional data file
Genes (12): ADRA2A ALOX15B APOL1 CELF2 DAPK1 GALC HLA-A LIFR PECAM1 PPP1R14B STK25 STXBP5L

Column: PUL2-13-e12191-s003.xlsx-Sheet1-Unnamed_153
Caption: their association with complicated COVID‐19 infection. The endophenotype‐associated genes can be found in File **S3**  Supporting information  Click here for additional data file
Genes (12): ADRB3 COG2 DCN DPEP1 ENPP1 EPHB2 IL12RB1 PIK3AP1 PON2 PRPF31 SLIT2 VCAM1

Column: PUL2-13-e12191-s003.xlsx-Sheet1-Unnamed_154
Caption: their association with complicated COVID‐19 infection. The endophenotype‐associated genes can be found in File **S3**  Supporting information  Click here for additional data file
Genes (12): ANGPTL4 ATG16L1 CAV1 CDH3 FCGR3A HLA-A IL2 NR3C1 OPLAH PPP1R3B RACK1 SNAPC1

Column: PUL2-13-e12191-s003.xlsx-Sheet1-Unnamed_155
Caption: their association with complicated COVID‐19 infection. The endophenotype‐associated genes can be found in File **S3**  Supporting information  Click here for additional data file
Genes (12): APC CALCR DCTPP1 ESR2 HABP2 LIPC MAPT MC4R PROC RAP2B RARB SP1

Column: PUL2-13-e12191-s003.xlsx-Sheet1-Unnamed_156
Caption: their association with complicated COVID‐19 infection. The endophenotype‐associated genes can be found in File **S3**  Supporting information  Click here for additional data file
Genes (12): CAV2 CD14 CHSY1 F10 INS MIF PIGM PTPN2 RAP1B SH2D1A SUSD1 TAL1

Column: PUL2-13-e12191-s003.xlsx-Sheet1-Unnamed_157
Caption: their association with complicated COVID‐19 infection. The endophenotype‐associated genes can be found in File **S3**  Supporting information  Click here for additional data file
Genes (12): ACVRL1 ADD1 ALPL CCL16 CDC42 EPO HSPD1 IFIH1 MGP MT3 PNPT1 WDR77

Column: PUL2-13-e12191-s003.xlsx-Sheet1-Unnamed_158
Caption: their association with complicated COVID‐19 infection. The endophenotype‐associated genes can be found in File **S3**  Supporting information  Click here for additional data file
Genes (12): CARD9 CASP1 COMT CSF2 FBXO7 GATA1 LTA4H MRPL4 MUC1 PCSK7 SERPINB7 TLR3

Column: PUL2-13-e12191-s003.xlsx-Sheet1-Unnamed_159
Caption: their association with complicated COVID‐19 infection. The endophenotype‐associated genes can be found in File **S3**  Supporting information  Click here for additional data file
Genes (12): DDT EPHX1 HRG LRRK2 LTC4S NXT1 OPRM1 PLG PRDM1 SFXN2 STXBP5 TSC2

Column: PUL2-13-e12191-s003.xlsx-Sheet1-Unnamed_160
Caption: their association with complicated COVID‐19 infection. The endophenotype‐associated genes can be found in File **S3**  Supporting information  Click here for additional data file
Genes (12): ADRB3 CCL25 FLG HLA-C LGR5 LRPPRC MAPK1 NPPA P2RX7 PLAU TGFBR3 TOMM5

Column: PUL2-13-e12191-s003.xlsx-Sheet1-Unnamed_161
Caption: their association with complicated COVID‐19 infection. The endophenotype‐associated genes can be found in File **S3**  Supporting information  Click here for additional data file
Genes (12): ALOX12 CHP2 CSF2 CXCL10 IRAG1 MMP2 NOS2 PLAT PLD1 RPP25 TLR2 VKORC1L1

Column: PUL2-13-e12191-s003.xlsx-Sheet1-Unnamed_162
Caption: their association with complicated COVID‐19 infection. The endophenotype‐associated genes can be found in File **S3**  Supporting information  Click here for additional data file
Genes (12): COL1A1 HADHA IL16 MMP9 NKX2-5 NQO1 PENK RPP40 SOD2 TLR3 TRAT1 UCP3

Column: PUL2-13-e12191-s003.xlsx-Sheet1-Unnamed_163
Caption: their association with complicated COVID‐19 infection. The endophenotype‐associated genes can be found in File **S3**  Supporting information  Click here for additional data file
Genes (12): ACOX2 CYBA FAS GBX2 H1-4 HIF1A PRNP STAT3 TBXA2R TIMP3 TP53 VCAM1

Column: PUL2-13-e12191-s003.xlsx-Sheet1-Unnamed_164
Caption: their association with complicated COVID‐19 infection. The endophenotype‐associated genes can be found in File **S3**  Supporting information  Click here for additional data file
Genes (12): CCL2 GJA1 HBB HMGB1 LBP PDX1 STAT1 STX7 TIMP1 TNFSF4 TRIB3 TUBB1

Column: PUL2-13-e12191-s003.xlsx-Sheet1-Unnamed_165
Caption: their association with complicated COVID‐19 infection. The endophenotype‐associated genes can be found in File **S3**  Supporting information  Click here for additional data file
Genes (12): BRCA1 CRIP2 CXCL6 HP IL13RA1 LIPC NAT1 NR4A2 PDGFD PI3 SORT1 SPSB1

Column: PUL2-13-e12191-s003.xlsx-Sheet1-Unnamed_166
Caption: their association with complicated COVID‐19 infection. The endophenotype‐associated genes can be found in File **S3**  Supporting information  Click here for additional data file
Genes (12): ACTR10 ALDH3B1 ANKZF1 APCS BECN1 CD36 HMGA2 LTA4H NAMPT SAA1 TGFBR1 VCAM1
